Paper: PMC12401778
Gene lists read by software from the paper's tables and supplementary files (Rummagene). Names were converted to human gene symbols, whatever the organism studied; row order is not kept.

Column: 12672_2025_3486_MOESM3_ESM.xlsx-B_VS_A-Gene_Name
Genes (800): A1BG, A2M, ABAT, ABCB6, ABCB8, ABCC1, ACACA, ACBD7, ACSL1, ACSL4, ACTR1A, ACTR1B, ADCK5, ADSS2, AFAP1, AFP, AGMAT, AGPAT3, AGTPBP1, AHNAK2, AHSG, AIFM2, AKR1C3, ALB, ALMS1, ANGEL1, ANKRD26, ANKRD30BL, ANP32B, ANXA1, ANXA6, AP1M2, AP2S1, APC, APIP, APLF, APLP2, APOA1, APOB, APOE, APOH, APOL2, APP, ARF4, ARHGEF11, ARHGEF18, ARHGEF28, ARL1, ARL6IP1, ARL6IP5, ARL8B, ARMC1, ARMH3, ARPC1B, ARRB1, ARVCF, ASPM, ASS1, ATAD1, ATAD3A, ATG2A, ATG9A, ATOX1, ATP1A1, ATP1B3, ATP5MC3, ATP6V0A1, ATP6V0C, B2M, BAD, BCAM, BCAP29, BCR, BDH2, BIRC2, BLTP3A, BOD1L1, BOLA3, BPNT1, BPNT2, BRD9, BRK1, BRWD3, BTF3, BUB1, BUD31, C11orf68, C18orf32, C19orf53, C1orf116, C1orf35, C22orf31, C2CD4C, C3, C4BPA, CA2, CAB39L, CADM1, CADM4, CALCOCO1, CALCOCO2, CALU, CAMK2D, CBR4, CBS, CBX3, CCDC117, CCDC170, CCDC28A, CCDC71L, CCN1, CCND1, CCR7, CD274, CD46, CD63, CD70, CD82, CDA, CDC25C, CDCP1, CDH1, CDK6, CENPF, CENPH, CEP128, CEP19, CEP85, CERS2, CFAP100, CFAP20, CHAMP1, CHD6, CHORDC1, CHRAC1, CHTF18, CHTOP, CIAO2A, CIB1, CISD1, CKB, CLCN3, CLCN7, CLDN1, CLDN4, CLDN7, CLINT1, CLK1, CMC4, CNGA3, CNIH4, COA6, COL4A2, COMTD1, COPB2, COQ8B, CPD, CPS1, CPVL, CRABP1, CRIP1, CROT, CRYBG2, CST1, CST3, CST7, CTCF, CTDSPL2, CTSB, CTSC, CTSL, CTSZ, CUTC, CWC25, CXADR, CXorf38, CYB5A, CYB5B, DAD1, DBI, DDX49, DDX59, DECR1, DEGS1, DHCR24, DHCR7, DHFR, DHODH, DHRS2, DHX40, DIP2A, DMD, DNAH17, DOCK11, DPEP1, DPP7, DPY19L1, DPYSL3, DSC2, DSG2, DSP, DYNLT1, EARS2, EBP, EEF1E1, EFNB1, EGLN1, EHBP1, EHD2, EIF1, ELOVL1, ELOVL5, ELP6, EMG1, ENDOD1, ENO3, ENY2, EOGT, EPCAM, EPHX1, EPN2, EPS8L1, ERAP2, ERG28, ERH, ERVV-2, ESPN, ETFB, ETHE1, EXOC6B, F13A1, F2, F5, FABP3, FAM135B, FAM221A, FAM234A, FAM234B, FAR1, FARP2, FAS, FAT4, FAU, FBLN1, FBXO22, FBXO4, FCGRT, FDPS, FDX1, FEM1B, FERMT2, FKBP10, FKBP3, FLYWCH2, FMNL3, FN1, FOLR1, FOS, FOXK2, FSAF1, FSD1, FTH1, FTL, GAA, GABARAP, GABARAPL2, GADD45A, GAN, GC, GDA, GDF15, GFM2, GGACT, GGH, GHRHR, GLA, GLG1, GMPPB, GNE, GNPDA1, GON7, GOPC, GPHRA, GPSM2, GRAMD1A, GRAMD4, GRN, GSTK1, GSTP1, GTPBP10, GTPBP6, GUSB, H1-3, H2AC7, HBA1, HBD, HDAC4, HDDC2, HDDC3, HDHD2, HIF1AN, HIGD1A, HIKESHI, HIRA, HK2, HLA-A, HLA-B, HM13, HMGCS1, HMGN3, HMGN5, HMOX1, HNRNPA2B1, HNRNPAB, HNRNPD, HNRNPDL, HPRT1, HPS1, HSBP1, HSD17B11, HSD17B8, HSPA12A, HSPA13, HSPA1A, HSPE1, ICAM1, IDH2, IFITM3, IFRD1, IFT38, IGFBP3, IKBIP, INCENP, INPP4A, IPO4, IQCJ-SCHIP1, IRF2BP2, ITGAV, ITIH2, ITPA, JPT2, JUN, KBTBD3, KDELR1, KDM4A, KDM5A, KHK, KIAA0319L, KIF1B, KIF1C, KLHL32, KNG1, KNL1, KRT17, KRT3, KRT78, KRTCAP2, KYAT3, L1CAM, LAD1, LAMTOR5, LDLR, LGMN, LIPA, LMBR1, LPCAT3, LRATD2, LRPAP1, LRRC2, LRRC49, LRRK1, LSS, LTF, LUZP1, LZIC, MACROD1, MAGT1, MAIP1, MAP1LC3B2, MAP2K2, MAPK12, MAPK1IP1L, MAPK8IP1, MBLAC2, MBOAT2, MBOAT7, MCFD2, MCRIP1, MDN1, MDP1, MEAK7, MED6, METTL1, METTL25, METTL26, MGAT2, MGAT5, MGRN1, MGST1, MGST2, MICAL2, MIS12, MLEC, MMGT1, MORF4L2, MPI, MPPED2, MPST, MPZL2, MRC2, MRPL12, MRPL21, MRPL44, MRPS34, MS4A1, MSMO1, MSRB2, MTRR, MVP, MYDGF, MYL9, MYO10, MYO1D, MYO5C, MYOM1, NAT1, NAV2, NBN, NBR1, NCAM1, NCBP1, NDRG3, NDUFA11, NDUFA12, NDUFB1, NDUFC2, NDUFS8, NDUFV3, NEK5, NEU2, NEXN, NF2, NFAT5, NIBAN3, NINJ1, NIPSNAP1, NLRP1, NME1, NMRAL1, NOB1, NOCT, NOD1, NOP10, NOSIP, NQO1, NR4A1, NT5C, NTHL1, NTPCR, NUDT4, OARD1, OAT, OGT, OR11A1, OR51T1, OR6F1, OR6N2, OSBPL11, OSGEPL1, OSTM1, OTUD6B, P3H4, PACS1, PAFAH1B1, PAIP2, PARK7, PBXIP1, PCDH11X, PCGF2, PCM1, PCNP, PDCD4, PDCD6, PF4V1, PGK2, PGRMC1, PHF10, PIAS1, PIBF1, PICALM, PIGL, PIGU, PIK3R2, PIP4P2, PIR, PLA2G15, PLAAT3, PLAU, PLBD2, PLCH1, PLEKHA6, PLEKHO2, PLG, PLIN2, PLS1, PLXNB3, PNPLA2, PODXL, POF1B, POLD2, POLQ, POLR2F, POLR2G, POLR3E, POR, POT1, PPIL1, PPP1R14B, PPP1R15A, PPP3R1, PPT1, PRDX5, PRKACA, PRNP, PROCR, PRPS2, PSD3, PSMB2, PSMD12, PSMD3, PSME3IP1, PSMF1, PSMG3, PSPH, PTBP2, PTDSS1, PTK7, PTMA, PTRH2, PTTG1IP, PUS1, PVR, PXDNL, PYCARD, PZP, QSER1, RAB11FIP2, RAB18, RAB22A, RAB32, RAB3B, RAB3D, RAB42, RAB43, RAB7A, RABAC1, RABL3, RAF1, RAP1GAP, RASA3, RBM42, RBMX, RBMX2, RCC2, RCN1, RDH11, RDH13, REEP3, REEP4, RELL1, REM1, RGCC, RGPD2, RHOB, RINT1, RIPK4, RIPOR1, RNASET2, RNF126, RNF13, RNF149, RNF181, ROMO1, RP1, RPL37A, RPL39, RPLP1, RPN2, RPRD1A, RPS10, RPS27L, RRAGA, RRM2, RSBN1, RTF2, RUFY1, S100A14, S100A7, SACM1L, SACS, SAMD4B, SARDH, SCN9A, SCPEP1, SDC4, SDCBP, SDF4, SDHB, SDHC, SDR16C5, SEC11C, SEC61A1, SEC61B, SEC62, SENP6, SERF2, SERINC1, SERPINA1, SERPINB5, SERPINC1, SERPINF1, SFR1, SH3BGRL, SH3BGRL2, SH3GL1, SHH, SHROOM4, SLC19A1, SLC20A1, SLC23A2, SLC25A11, SLC25A25, SLC25A3, SLC25A4, SLC25A5, SLC26A6, SLC30A1, SLC33A1, SLC35F6, SLC38A1, SLC38A2, SLC46A2, SLC5A3, SLC7A1, SLC7A8, SLC9C2, SMAP2, SNRPB2, SNX8, SOAT1, SOD2, SORBS2, SORD, SOX9, SPECC1, SPG21, SPINT1, SPINT2, SPR, SPRYD4, SQLE, SQSTM1, SREBF2, SRI, SRR, SRSF6, SRSF9, SSR4, STAP2, STARD10, STARD4, STT3A, STX18, STX8, SURF4, SYK, SYNE1, SYNGR2, SYS1, SYVN1, TAF2, TAF4, TAP1, TAP2, TAPBP, TAPBPL, TARS2, TAX1BP1, TBC1D9, TBCC, TBXAS1, TCEAL4, TENM2, TF, TFRC, THBS1, TIMM10, TIMP3, TLCD3A, TLE3, TM9SF3, TMA7, TMCO1, TMEM106B, TMEM167A, TMEM167B, TMEM214, TMEM245, TMEM263, TMEM38B, TMEM70, TMEM87A, TMOD2, TMSB10, TMSB4X, TMTC4, TMX2, TNC, TNFAIP2, TNFRSF10B, TOR1A, TP53, TPI1, TPMT, TPP1, TPRG1L, TPST1, TRAPPC4, TRIAP1, TRIM2, TRIM26, TRIT1, TRPV2, TSN, TSPAN15, TSPAN3, TSPAN31, TSSK4, TST, TSTD1, TTC33, TTN, TTYH3, TUBAL3, TUBGCP4, TXNL1, TXNL4A, U2AF2, UAP1L1, UBA52, UBAC1, UBASH3A, UBE2E3, UBE2K, UBE2L6, UBL5, UBLCP1, UBTFL1, UBXN6, UHRF1, UPP1, UQCR10, URI1, URM1, USP16, USP35, USP36, UXS1, VIL1, VPS13C, VPS37A, VPS41, VSNL1, VTI1A, VTN, VWA3A, WDFY1, WDR13, WDR37, WDR45, WDR45B, WLS, WWC1, YBEY, YBX3, YME1L1, YPEL5, YTHDF3, YWHAQ, ZC3H8, ZDHHC20, ZFP36L1, ZMAT2, ZMAT3, ZMPSTE24, ZMYM3, ZNF385A, ZNF41, ZNF579, ZYG11A
